Paper: PMC3834244
Gene lists read by software from the paper's tables and supplementary files (Rummagene). Names were converted to human gene symbols, whatever the organism studied; row order is not kept.

Column: fnmol-06-00040.nxml--PD-related_gene_symbol
Caption: PD, only six have been demonstrated to cause heritable monogenic PD (Klein and Westenberger, 20**1**)  PD-related genesAlpha synucleinParkinPINK1DJ-1LRRK2ATP13A2
Genes (5): PRKN, PINK1, LRRK2, PARK7, ATP13A2
